Paper: PMC4646458
Gene lists read by software from the paper's tables and supplementary files (Rummagene). Names were converted to human gene symbols, whatever the organism studied; row order is not kept.

Column: pone.0143163.s010.docx-0-Primer
Caption: concentration and number of cycles was optimized for each primer pair separately (supporting information **S1 Table**)  List of primer used for PCR.(DOCX)  Click here for additional data file
Genes (8): ADRB1, ADRB2, ADRA2C, ADRA2A, ADRA1B, ADRB3, ADRA1A, ADRA2B
